Paper: PMC8041203
Source: Rummagene, which extracts columns of genes from supplementary tables. Genes are given as human symbols even where the study used another organism, and not in the table's order.

Column: pntd.0009306.s009.xls-scVEEV_siRNA_Library-Unnamed_3
Caption: Custom Cherry-Pick ON-TARGET plus siRNA library against 11 genes was purchased from Dharmacon (see **S2 Table**)  siRNA sequence of candidate genes.(XLS)  Click here for additional data file
Genes (11): ARRDC3, ATF3, CXCL2, CXCL3, EIF4A3, PPP2CA, RAB1A, SURF4, TAF7, TNFAIP3, TRMT10C
